Paper: PMC3223738
Source: Rummagene, which extracts columns of genes from supplementary tables. Genes are given as human symbols even where the study used another organism, and not in the table's order.

Column: v1.xml-Table_1-Locus; v1.xml-Table_2-Dataset
Genes (5): PDC PTPN12 RAG1 RAG2 RBMX
